Gene lists read by software from the paper's tables and supplementary files (Rummagene). Names were converted to human gene symbols, whatever the organism studied; row order is not kept.

Genes (5): ACLY, ACSS2, FASN, PDHB, SIRT3
Column: 12967_2015_Article_732.nxml--Unnamed_0
Caption: Table **2**  mRNA expression of different genes involved in de novo lipogenesis in human visceral adipose tissueSIRT3PDHBACC1ACSS2ACLYPPARγSREBP-1cFASN

Paper: PMC4663723
